Source: Rummagene, which extracts columns of genes from supplementary tables. Genes are given as human symbols even where the study used another organism, and not in the table's order.

Genes (18): SPATS2L FIGN LRP2 PARD3B BABAM2 SGPP2 ACOXL PLEKHM3 SH3BP4 SPAG16 ASXL2 NCK2 ERBB4 ANKRD30BL MAP3K19 NAB1 NEB MCM6
Column: 41598_2017_3466_MOESM7_ESM.xls-chr2-Human_gene
Caption: sites, 508 parasitic insertional sites and 79 viral insertional sites (Fig. 6b–d and Tables S7–**S10**)  Supplementary Table S10

Genes (11): EDNRA PPM1K SMARCAD1 LIMCH1 AMBN STPG2 RBM46 GRID2 NKX6-1 SYNPO2 CCSER1
Column: 41598_2017_3466_MOESM7_ESM.xls-chr4-Human_gene
Caption: sites, 508 parasitic insertional sites and 79 viral insertional sites (Fig. 6b–d and Tables S7–**S10**)  Supplementary Table S10

Genes (10): NKAIN3 PTK2 UBR5 RSPO2 ARHGEF10 SDC2 RNF122 PSD3 VPS13B DPY19L4
Column: 41598_2017_3466_MOESM7_ESM.xls-chr8-Human_gene
Caption: sites, 508 parasitic insertional sites and 79 viral insertional sites (Fig. 6b–d and Tables S7–**S10**)  Supplementary Table S10

Genes (9): SENP1 LRRIQ1 TXNRD1 KITLG CLIP1 TMEM233 HELB CRADD TMEM132D
Column: 41598_2017_3466_MOESM7_ESM.xls-chr12-Human_gene
Caption: sites, 508 parasitic insertional sites and 79 viral insertional sites (Fig. 6b–d and Tables S7–**S10**)  Supplementary Table S10

Genes (5): SIX1 OR4K15 NPAS3 FOXN3 AKAP6
Column: 41598_2017_3466_MOESM7_ESM.xls-chr14-Human_gene
Caption: sites, 508 parasitic insertional sites and 79 viral insertional sites (Fig. 6b–d and Tables S7–**S10**)  Supplementary Table S10

Genes (8): GPR176 APBA2 TPM1 HMG20A CORO2B CERS3 TGM7 CDIN1
Column: 41598_2017_3466_MOESM7_ESM.xls-chr15-Human_gene
Caption: sites, 508 parasitic insertional sites and 79 viral insertional sites (Fig. 6b–d and Tables S7–**S10**)  Supplementary Table S10

Genes (11): EPS15L1 INSR GRAMD1A RDH13 EHD2 ZNF234 MYO9B PLPPR2 CNN1 ZNF383 ZNF90
Column: 41598_2017_3466_MOESM7_ESM.xls-chr19-Human_gene
Caption: sites, 508 parasitic insertional sites and 79 viral insertional sites (Fig. 6b–d and Tables S7–**S10**)  Supplementary Table S10

Genes (7): MTM1 CHST7 ATRX IGSF1 CRIPTO3 CNKSR2 HEPH
Column: 41598_2017_3466_MOESM7_ESM.xls-chrX-Human_gene
Caption: sites, 508 parasitic insertional sites and 79 viral insertional sites (Fig. 6b–d and Tables S7–**S10**)  Supplementary Table S10

Paper: PMC5481414
